Paper: PMC1569867
Source: Rummagene, which extracts columns of genes from supplementary tables. Genes are given as human symbols even where the study used another organism, and not in the table's order.

Column: 1476-4598-5-30.nxml--Unnamed_3
Caption: To verify the different expression levels of mRNA measured by microarray technology, we selected 1**3**  Forward and reverse primer sequences for quantitative real-time RT-PCR to verify differentially expressed genesAPR-3CDH1CGI-39ERCC1GRNIL-1RNIL4RMAP4K4MMP1NKEFBNMIRAB31TNCRPS9
Genes (73): ACSL1, ACTB, ACTG1, AFF1, ALDH3A2, ANXA1, CAPZB, CAT, CCSER2, CDH3, CKAP4, CNN2, COX5B, COX7B, COX7C, COX8A, COXFA4, CRLF3, CTSC, CXCL9, CYB5A, DCTN3, DYNC1LI2, EGR3, EIF3E, EIF3H, EIF3L, EIF4A2, EIF4B, EMP2, FGFR2, GSTA3, GSTA4, HLA-C, HLA-E, ISG20, JTB, KLHDC2, KRT6A, LAMP1, LGTN, LMNA, MACROH2A1, MDH2, MGST2, MGST3, MMP9, NDRG1, NDUFA1, NDUFA2, NDUFB5, NDUFB8, NDUFC2, NDUFV2, PGM1, RACK1, RPL10, RPL10A, RPL15, RPL34, RPL4, RPS20, RPS5, RPS6, RPS6KA4, SKIC8, TARDBP, TECR, TNPO1, UQCR10, UXT, WDR1, YY1

Column: 1476-4598-5-30.nxml--Gene
Genes (14): ATRAID, CDH1, ERCC1, GRN, IL1RN, IL4R, MAP4K4, MMP1, NDUFA13, NMI, PRDX2, RAB31, RPS9, TNC
